Paper: PMC6224081 (part 2 of 5)
Source: Rummagene, which extracts columns of genes from supplementary tables. Genes are given as human symbols even where the study used another organism, and not in the table's order.

Column: pone.0206811.s005.xlsx-Plga-3D-UP-KEGG-Unnamed_5
Caption: Software 3.1 (Santa Clara) using the default settings. Raw data (S1, S2, S3 and **S4**)  Result analysis of all data.(XLSX)  Click here for additional data file
Genes (984): ARG2, IFNAR1, CFLAR, PIKFYVE, PAFAH1B2, CBLB, MAN2A1, ERCC6, INHBA, MAP4K3, ITGB8, TIAM2, ANAPC5, MSH6, TNFRSF10D, ACER3, YWHAZ, LPCAT2, XRCC5, DHFR, RPS6KA5, SRSF4, UGP2, ERO1A, RUNX1, PLAA, HDAC2, SFRP4, ORC2, ARHGEF12, CRK, ID4, RPS6KB1, HEATR1, MINPP1, SH3KBP1, LSM5, CDKN1B, SNRPD1, CCNE2, PDE7B, EIF2S2, RAN, CRNKL1, CAV2, PEX13, CSNK1A1, GNPDA2, SLC33A1, BHLHE40, KLHL9, EIF5B, NTN4, VEGFA, MAPK8, PTPN11, PI4K2B, SMAD9, SDHD, DCP2, AP3M1, GTF2H1, STAG1, PLA2G12A, SGPP1, APPL1, DDX6, TFRC, VAPA, SOAT1, WASF3, TRA2B, TAF9B, MTAP, MAN1A1, GART, GNPNAT1, RFC1, MKNK1, ACADSB, DNAJC3, SPTLC1, TARS1, TCERG1, IL13RA1, FZD6, ASAP1, PGAP1, ENAH, ITGA1, UBE2H, SGMS2, GNAS, FANCL, CST2, CST1, PGF, PTK2, RCHY1, CDK7, SRP9, B3GNT2, UPF3B, EGFR, STON1-GTF2A1L, PPAT, SLC4A4, SEC23A, DCTN6, IDH1, RICTOR, EXOSC9, PDE8A, HBS1L, RIPK2, GNAI3, HPRT1, EPRS1, TBL1XR1, FBXL3, SRSF10, PSMA5, TGDS, UGGT2, MID1, MARCHF6, RRAS2, PRPF18, GALNT5, DDX3X, GNG12, MAML2, LAMA4, PHKB, PRPF38B, CFL2, SUMO1, COL5A3, MSMO1, ATR, RIGI, AQR, PRPS2, NFAT5, PSMD1, FOXO3, SESN3, PPP2R5E, EDNRA, PRICKLE2, AFG2A, BCL10, CYCS, GLCE, EFL1, FGF2, CASK, SEMA3C, ENTPD5, GHR, BCAT1, IL6ST, DIAPH2, NUP133, APAF1, NUP153, NME7, EIF3H, PNN, AKT3, CHEK1, ARF6, UBE2D3, TLR4, NUDT21, STAG2, EIF2S3, CASP3, AK6, SETD7, LIPT1, PIK3C2A, CPSF2, COL3A1, GCLM, CDC14B, LSM1, FPGT, TNFSF13B, XPOT, AUH, CARD8, MMUT, ATP5MG, PIK3CB, IRAK3, BDNF, SPIRE1, SGMS1, FMN2, RBM25, SMAD4, ALG9, RALA, RAB3B, ME1, PPP3CA, STX17, TBPL1, MAGI3, VPS4B, WWP1, GALNT12, RPP40, BHLHE41, PPARA, TAB3, TNFSF11, VAMP4, POLR2B, RAB5A, ABCD3, GNAQ, CNOT6, HSPD1, VAMP7, BDKRB1, TXNRD1, DCLRE1C, NT5E, CANX, E2F3, TRA2A, SDHA, CD47, OXCT1, NANP, NEDD4, SEPHS1, CDC23, LIFR, ARHGEF26, KRAS, CUL4A, HSPH1, CPOX, SUCLA2, KITLG, SQLE, PSMD12, ARHGEF6, PDE3B, PSMD6, DLG1, POLR2K, USP8, PRKAR1A, BMS1, SMAD5, WASL, LAMTOR3, ACSS3, TAOK3, PDE1A, CUL4B, IDI1, RDX, PTGS2, DOCK1, PIAS2, DDX42, DDX5, SNRPE, XPA, IDE, PARVA, UBE2G1, CCL20, FZD1, SYNJ2, ERCC8, RBPJ, PRKAB2, DNAJA1, EIF4E, IL1RAP, PPID, VTA1, NCKAP1, AP1G1, REST, PMAIP1, AGA, TRPC1, YES1, RRM2B, GPAM, BUB3, CSAD, RB1, ATG12, TJP2, CUL1, GTF2B, CDKN2B, SYF2, UBE2K, HIBCH, SEMA5A, CCDC6, NUMB, IL1R1, CLTC, PHAX, FUT8, TRIP12, C1D, CUL2, OAT, CTSC, FOXO1, PIGM, CNOT1, PERP, ACAT1, FLT1, EIF3F, EIF3A, ENPP1, FRS2, SETDB2, AGPS, UTP14C, ARHGAP5, PSMC2, PRDM4, COL1A2, ROCK1, BAG2, GCLC, TARS3, IMPA1, MALT1, NUP54, SCARB2, PSMA4, ACADM, CD44, DNAJC6, GNAI1, SEC24A, SAP18, UAP1, PPM1B, PTEN, PIGX, FUT4, CTBP2, GPD2, SF3B1, STX6, MNAT1, ROCK2, PANK2, EGLN1, GNA13, CSGALNACT1, ANAPC13, ATG3, UBQLN2, POLR3F, GGPS1, ADO, PPP2R3C, CDC26, TNFSF15, ITGB1, PCF11, LSM8, SEL1L, BIRC6, UBE2W, UBA6, ERLEC1, SEC62, RAB31, SEC63, MRE11, RIOK1, ACP1, TANK, CD2AP, ACAP2, WNT5A, NECTIN3, PPM1D, PEX2, PAICS, RORA, AMD1, VPS37A, SRP54, SKIC3, POMP, NCK1, RARS1, EP300, KIDINS220, SMURF2, NUP107, PAN3, TUSC3, ABL2, ATM, BMAL1, SEC23B, ATP1B1, ALG13, FGF7, SRP72, UBE2Q2, DUSP6, ATXN3, ASH1L, NDUFS8, RFC3, NDUFB3, UPF3A, NMD3, IQGAP1, SPP1, CMPK1, OSMR, SDC2, MAN1A2, VAV3, REV3L, IFNE, CUL5, VTI1B, MDN1, B4GALT6, AMY1B, NAMPT, CCNG2, U2AF1, RAD23B, MDM4, DERL2, CHUK, SPTLC2, PSMD14, U2SURP, RAP1B, ALDH1L2, STK4, STAT1, DPYD, PIK3CA, TNXB, PIAS1, MAP3K20, STAM2, KYAT3, PNPT1, ATG4C, PABPC1L, NAE1, PDE4C, CAMK2D, EIF2AK2, DGKE, GJA1, HNRNPU, EFNB2, ATP6V0A2, CACYBP, GK, XPO1, ITCH, SYNJ1, PAIP1, SIN3A, ITGA4, NFE2L2, AGL, ATP6V1A, PCNA, BCAS2, SNRPB2, NF1, DYNC2LI1, NUDT5, ATP5PB, GPAT3, EIF4G3, STK3, HBEGF, SMN2, NUP35, MAT2B, DDX46, NUDT12, LEPR, PEX1, RIOK2, ATP6V1D, EPB41L3, SRSF7, CMAS, ATG5, EPHA4, PPA1, CIRSR, SLU7, RNGTT, CRY1, MAPK1, RCOR1, ATP2B1, PAPOLG, TRIM37, UBE4A, PSD3, BDH2, PRKDC, DDIT3, PIK3C3, GALNT1, PALS1, PDE7A, DBF4, PPM1A, SOS1, PRPF38A, ADAM17, DYNC1LI2, TAF4, BET1, MAP3K1, STON1, EXTL2, DLAT, PIK3R1, SHC4, TGS1, APC, CDC5L, PAFAH1B1, RAD21, NCBP2, SSR1, RAB11A, EREG, PLRG1, GAB1, COX11, SRP19, SUGT1, NCBP1, DCN, PRKCH, DHX15, WDR43, TGFBR1, CNOT2, SEC24D, SRSF1, SH3GLB1, COX7B, ZMAT3, RANBP2, EIF5, JAK2, FDFT1, EIF3J, PGM2, PRPF40A, SEPSECS, SEH1L, ROBO1, THOC1, VPS36, PPP2R2A, LMAN1, MET, LDHB, PPP1CB, MITF, PDE4D, CDC27, ACSL4, HSD17B12, NNT, YOD1, PRKCI, ITGAV, PDK1, CAB39, MBTPS2, BPGM, PPP2R5C, DYNC1LI1, IARS2, ANAPC4, ORC3, DCK, NXT2, ZCCHC7, B3GNT5, GRIA3, SAT1, GLS, DTX3L, ADAM10, TAOK1, CYP2R1, SLC12A2, CASP7, MSI2, GBE1, VPS45, ITPR1, HNRNPA1, PPP2R3A, MTHFD2L, EIF4G2, PRL, CYLD, PDGFD, HMGCS1, GNG10, FCF1, NDUFA5, CSTF3, SELENOI, CDO1, TRAF6, DIS3, CDK6, EEA1, DHX36, IFNGR1, CALM3, WASF1, LCLAT1, HSPA4L, MYO10, PDCD6IP, GNG2, MAPK9, SUV39H2, MYL12B, B3GALNT1, MEF2C, ETF1, TPR, BMPR1A, CREB5, PDGFRA, UBE2E1, LAMB1, HNRNPC, RBM17, CCNG1, GSK3B, IL1B, C1GALT1C1, CEPT1, TAF1, XRN2, ALG10B, KCNMA1, ITGA2, HSP90AA1, TAF13, STT3B, GTF2A2, DCTN4, ORC4, RFK, UTP18, LARS1, CCNH, ASAP2, NARS1, HSD17B4, ZFYVE16, HMMR, AP4S1, TJP1, IL11, ERBIN, ADPRM, TSLP, NRAS, IDS, GALNT7, SNAP23, IFT57, CDC40, AADAT, FBXO5, ASAH1, PDSS1, PIGN, RAD50, TRAM1, CHMP2B, GNL2, ATF6, MFSD8, SETD2, JUN, CDC7, PSMC6, GTF2A1, UGDH, PSME4, UBQLN1, GTF2E1, RAB11FIP2, RAP1A, MPHOSPH10, TRNT1, SPRED1, SLK, MAP2K4, SSR3, RABEP1, SRSF3, PEX3, FAS, CBL, NFATC2, UBE2J1, NLK, PPP2R1B, SCP2, LPGAT1, GTPBP4, AGPAT4, DAAM1, MME, NSD1, SF3B6, RASA2, TBK1, PAPOLA, SEC24B, BMPR2, SEMA3A, CTSO, NDUFS4, BMP6, TAB2, PANK1, INPP4B, RAB22A, NAT1, CXCL8, GFPT1, IRS1, SNRPA1, ERO1B, SH2B3, ALG5, KYNU, BIRC3, MTREX, POLG2, RPE, NRP1, PPP2R5A, GTF2H2, NUP58, SMAD1, PPA2, SENP2, PRKG1, MTR, RDH8, TNC, EDEM1, KDSR, GTF2H3, CACNA2D1, LIG4, COL5A2, DYNC2H1, SARS1, NOP58, DDX20, UGCG, FBXW7, CALD1, P4HA1, UQCRC2, PRKACB, ATF2, ATP6V1C1, THOC7, CSGALNACT2, CLOCK, CNOT6L, GNB4, UTP15, EDEM3, SPCS3, UBE2B, C1GALT1, PLCB1, AP4E1, XIAP, HSP90B1, ATP5F1C, ERCC4, SOCS4, ORC5, NGLY1, KMT5B, PLA2G4A, FN1, GOSR1, NSD3, NUP98, UBA3, IDI2, DBT, STX7, PAK2, NDUFS1, ENTPD4, ELOC, ABI2, BIRC2, CHMP5, XRN1, SMG1, DLD, PSMA3, FARSB, WDR3, PLOD2, MDM2, HMGCR, PPP3R1, HERC4, ITPR2, ACSL3, MAP3K2, ACVR2A, SUCLG2, STX16, EXT1, PIGA, PPP1R12A, CPSF6, LRP6, CREB1, KAT2B, UBE3A, MPDZ, BRAF, LYPLA1, SRGAP1, SSX2IP, STATH, DPM1, AZI2, SNAP25, RASA1, HNRNPA3, PIGK, STRAP, CHSY1, BMPR1B, SNAI2, ADSS2, SRSF6, GRK3, MAP4K4, MAP3K13, RPS6KA3, ATP6V1G1, SMAD2, TAF5, PPP1CC, EIF2S1, NUP50, HERC1, SNW1, PIK3R4, RBL2, PGM3, RAB27B, PLA2R1, FER, RAPGEF2, MGAT2, EIF3E, RBMXL1, EPB41L2, MAP3K5, NMRK1, ULK2, EIF2AK3, CD164, CREB3L2, SEC61G, WDR36, MAD2L1, UBE2N, AP3B1, SEMA6D, LIPG, IDH3A, RHOQ, ERCC5, INPP4A, PANK3, PDHX, IPMK, KLHL13, OCLN, TRAF5, ELK4, SIKE1, GSPT1, UBE2D1, HIF1A, RNMT, CUL3, TNFAIP3, PON2, MSH2, DYNC1I2, PPP2CA, HSPA9, MSH3, PTS, APIP, DNAJC10, SAR1B, AP1S2, JAK1, TGFB2, EDNRB, UBR5, SEM1, CRLS1, ARFGAP3, CLN5, TFAM, SERPINB6, SMC3, MAP3K7, ETNK1, SOCS5, PRKAA1, CHPT1, FAR1, CSTF2T, GNPTAB, CNOT7, THOC2, DARS1, LAMP2, TAF2, CYP1A1, UPF2, SOS2, GEMIN2, TAF5L, PSMB7, CDK1, LPAR1, PNLIPRP3, DNM1L, CAB39L, WDR75, EPS15, CAV1, UBA2

Column: pone.0206811.s005.xlsx-Plga-3D-DW-KEGG-Unnamed_2
Caption: Software 3.1 (Santa Clara) using the default settings. Raw data (S1, S2, S3 and **S4**)  Result analysis of all data.(XLSX)  Click here for additional data file
Genes (1043): IRAK1, GALM, NDUFA7, TNFSF13, DFFA, ARFGAP2, FUT4, ALDH2, CCR10, HGS, IL4I1, NCOR2, PPP5C, COMT, PLOD1, MAPKAPK2, STK11, PDXK, IL10RB, STAT5B, AHCY, ARNT, ACOT8, MAN2B1, MTHFD1L, KDELR3, ACSL5, HLA-B, EIF3F, NDUFS8, PIGS, MAOB, CLCNKB, SMAD6, LIPC, B3GALT6, TNNC1, SAE1, PVR, FUT5, POFUT1, ELAC2, SF3A2, POLD1, ACOT2, GH1, POLR2E, GPAT2, MAN1B1, HAGH, SCD5, STAT1, UBE2D2, ADORA2B, TNXB, HLA-A, NTHL1, IL11RA, PIP5K1A, HYI, NLRX1, PLXNB1, TPP1, PRPS1, PRH2, MGAT1, AGAP2, VAMP1, PFN1, C3, AP4M1, GCNT3, RHOD, MLST8, SESN2, APH1A, BCL2L1, ACTN4, ATP2A2, NAGPA, ENTPD3, PEX5, STAT6, APOC3, DECR2, ACOX3, RRM2, COX6A2, THY1, SOCS2, AP2A2, MYH14, BCAT2, NDUFB10, RPA2, STING1, TLN2, CD276, FGFR1, MYH13, LGMN, CHI3L1, TKT, CTSA, RILP, NDUFA9, TECR, TMLHE, LMNA, PEX26, CORO1A, PLOD3, G6PD, PIP4K2B, WEE1, DNAJB2, LPCAT1, SGPL1, PISD, PPP1R14A, NMNAT1, FZD2, ARSB, DUSP9, SPI1, RUFY1, FHIT, PLA2G4B, TNFRSF6B, PSMD3, LAMB3, CAD, CCL5, PHPT1, EPB41L1, EHD2, UBE2L6, FOLR3, PPP2R1A, ERP29, SPTLC1, CSK, POLR1H, PPOX, IL6, PARVA, FES, GSTM2, HSPA1L, APRT, FCER2, PF4V1, PFKL, PIM1, PXMP2, HMGCL, VAMP2, GLG1, MCM2, NFASC, PLAT, GSTM5, GOT1, ACTG2, CAPN1, DCXR, LMAN2, BLVRB, ASS1, INPPL1, EPOR, GAB2, EPHB4, EXOC7, LAMB2, FRAT2, GYPC, SMPD2, COL6A1, CDK6, ECH1, TRIM25, OGDH, GPAA1, CRAT, GALNT2, CRH, PLCG1, PIGO, MGAT4B, ST3GAL2, GAD2, CCNB1, OPLAH, MAP2K7, SNRPA, C1R, ATP6V1B2, AMFR, TBXA2R, ALDH3B1, FN1, GALC, VCP, CTSF, GMPR2, NAT10, GAMT, SEMA4F, LSM2, IKBKE, PRMT5, ST6GALNAC4, GSTK1, CHPF, PMM1, UNG, FLCN, KDELR1, ACTN1, CRYL1, NAGA, VAMP5, CYP19A1, CTBP1, BCR, UCK2, EARS2, SHISA5, NPLOC4, MTHFR, TM7SF2, CALM3, CXCL12, MOGS, DHRS3, PPCDC, FZR1, TK1, FPGS, RNF41, BET1L, HLA-DMA, ARHGEF2, PYCR2, SYMPK, ACP6, UBE2C, GALNT6, CSF1, CREB3L4, CHST3, DPM3, DNAL4, PEX19, NTPCR, SNU13, GDF5, HTRA2, CCL11, NRXN2, ATP4A, ARHGEF4, PTDSS2, COL18A1, EDEM2, XAB2, IL17B, GSTM4, FUCA1, STIP1, NAGLU, AVPR1A, VASP, ARHGDIA, ERBB2, SEMA6D, SERPING1, PIAS4, F11R, UBE3A, FLNA, PSEN2, A4GALT, FCSK, ADCY9, RPS6KA2, CAMK2G, CPT2, MYLK, ALDH6A1, CKMT2, COL4A2, GSR, COL6A2, POLR2I, UBE3B, CHP1, PIK3CD, XPNPEP2, NADK, MARCKS, NEIL2, RGS3, RNASEH2A, MRC2, GLB1, LDLR, NRF1, VAV2, CAMK2B, ALDH1B1, UROS, AGT, H6PD, EXT2, MYH7B, ADCY6, GOSR2, RFNG, ATP5F1D, TJP3, GNPTG, AGPAT2, RFXANK, B4GALT3, F10, LBP, IDH2, PC, RAD23A, CCL26, ACAA1, MPI, PTGIS, AK5, RASGRP2, UBE2QL1, DUSP4, TNFRSF1B, SDC3, SST, ENTPD6, PIGU, STAT2, EMD, RAB11FIP3, ST6GALNAC6, P4HB, PEX16, IFITM1, SLC27A4, PRCP, PLA2G15, MDH2, PIGG, SEMA3B, NUP62, THBS1, NECTIN2, GALT, IVD, TRIP6, NME4, PGD, CREB3L1, TOP3B, PSEN1, WNT5B, EDA, EIF2B3, ARNT2, PSMD13, TOLLIP, AXIN2, IDUA, NME1, LDLRAP1, HPD, STAT3, SQSTM1, CTSD, ULK2, GNS, B3GALT4, PEX6, PTGER1, LRP1, CLDN3, GUK1, PEX10, POLE4, WASF2, PECR, GNAI2, MAN2B2, CD44, CCS, RPP25L, MCAT, PRKCSH, MAP2K3, HSPA1B, INPP5B, B3GAT3, LTBR, MAPK13, CEBPA, FOS, SIRPG, KCNK2, TXNRD2, ITGB5, COL1A1, GNG7, CTTN, EXOC3, RFT1, AP1M1, DOLPP1, QDPR, MMP14, SESN3, CYP21A2, MPST, NDST2, TYMP, LIPE, GALNT9, CBS, TPM1, ZBTB17, CYB5R2, SLC7A8, ANAPC2, SLC1A5, HSPB1, SEC61A1, BIRC5, EHMT2, ACY1, ADCY4, HSD17B1, LSM4, IGF2R, EXOC4, CLDN23, ST3GAL4, CALR, RAC3, TRAF2, MCM5, FUCA2, CD99, CCL3L3, AGPAT3, SORT1, KEAP1, DAAM2, GNG8, SLC27A1, SV2A, GMPPB, RXRB, CLN3, DTYMK, PGLS, UAP1L1, DHRS4L2, IMPDH2, MAPK14, CD2, WFS1, NPC1, CTU2, COL11A1, COX5B, CCL13, TUBB2B, DLG4, MAP2K6, TGM2, LHPP, APBB1, PSMF1, PINK1, HS6ST1, RASSF1, MGLL, CD82, ARFGAP1, CPT1B, TKFC, CREBBP, ITPKB, SKP2, ADSL, UBE2H, GRK6, ATP6V0E2, IMP4, FPR1, PSAP, HLA-C, PDX1, ADCY7, IQGAP3, ACSS3, CCR1, NNMT, BACE2, TAP2, CDKN1C, CST3, MAPK11, UBA1, SOD2, DLST, DDB1, VEGFB, PAOX, DGAT2, FADD, MAPK8IP3, ICAM1, HPSE, MAPK12, CTSK, SHC2, HMOX2, GEMIN7, THTPA, TK2, TOP3A, ECSIT, XYLT2, GCAT, PCK2, AKT2, CFL1, CD40, ADCY8, HSD11B1, ICAM3, GLYCTK, CDC34, NAGK, B4GALT7, TXNDC12, ARAP2, DBH, LIG3, IMPA2, CSF2, PSAT1, DLL1, CLDN11, PSMB9, GPD1, CTNNBIP1, PCCB, KCNE3, ITGB3, MYL5, BACE1, FADS2, FOSL1, CD1D, GAL3ST1, LAMA1, BUD23, PARD6A, MAP2K5, GUSB, TP53, CAMK2D, NOTCH1, AGPAT1, HYAL2, PGK1, PLXNB2, POFUT2, SFRP2, GNA11, ARRB1, PPP2R2C, PARVB, ATP2A3, ACP2, COASY, RBKS, NCR3, HEMK1, ILK, LEP, CDKN2C, SF3B3, FOSL2, NUP153, NEFL, LRP5, HACD1, CHMP4B, RUVBL1, COX7A2L, ELK1, POMGNT1, PQBP1, CYP27A1, B4GALT2, SFN, DYNLL2, GALNT10, PARP3, CHST12, EMG1, PEMT, PPARG, NADSYN1, ABCC3, CTSH, PEX14, TAF4, ARSG, IRAG1, SSH3, LAMP1, BST1, RIPK3, FASN, KCNQ1, MUTYH, NUP85, CDA, PLXNA1, AP3D1, APEX2, TACC3, B4GALT1, ACAP1, KYAT1, MVK, APC2, PMVK, PIGQ, STT3A, PXMP4, BLVRA, CD14, ARSA, PTPN5, PREB, GGA2, SHC1, ATP6V0E1, ITPK1, HLA-F, SEMA3F, DDO, CACNA1C, PRKAG1, YWHAE, FGFR4, SNCA, PTGDS, SUMF1, PLAU, ANPEP, F2, SHMT2, CTSZ, CMBL, MAPK3, BCAR1, ACP5, AGXT, GPX7, ITGA11, PTGER3, HLA-G, PRPF19, ACO2, ITGA7, AANAT, STUB1, SIL1, RPA1, UQCRC1, ADA, TPM2, MAPK8IP1, SRSF8, HSPG2, ACADS, NOL6, POLR3C, PRIM2, RANGAP1, ALDH4A1, CHST14, PAFAH1B3, FLT3LG, POLL, LCMT1, SOCS3, HRAS, PSMD4, PSMB6, CSNK1D, PKM, MYH9, ME3, BTD, ADSS1, IGF1, IDH3G, SGSH, HADH, GEMIN8, TREX1, RPP25, DNAJC5, FLNB, SRM, MAP2K2, RRP7A, HSD17B10, GM2A, DNM2, FGFR2, FZD8, UBE2L3, LPCAT3, POLD2, CHMP6, GNB2, EIF3G, CYB5R3, HSD3B7, RALGDS, NKD2, PRPH2, PF4, GLUL, PDIA3, SUCLG1, ACOT7, PRKACA, CLTCL1, PDE4A, ENDOG, PRKCD, IL15RA, GMDS, ACTB, FBXO6, USE1, ST3GAL3, NTN1, NDST1, TCOF1, HMBS, U2AF2, NRP1, PANK4, SLC25A6, PTGIR, SART1, PRPF6, TYMS, PYGL, CXCL16, DNAJB12, SCARB1, NAGS, TOMM40L, GCDH, GLI2, SOCS1, NDUFV1, DDB2, MECR, CANT1, DCTN2, GSTM1, TLN1, GGT7, PYCARD, NT5M, CD74, EHMT1, DCTD, ISYNA1, DES, HKDC1, CHST6, DNAJB1, ALG3, EFNA4, GYS1, CDK4, MAD1L1, PSMB8, NDUFB7, REXO1, BCAP31, ZYX, BAX, DHODH, JAM3, CYB5R1, PIK3R2, MGAT5B, SHC3, PIGV, ACSS1, PRB1, RXRA, NCSTN, MBOAT1, ARPC1B, VPS4A, SARDH, CTSB, STX8, MAP3K6, CFLAR, PFAS, UPF1, IKBKG, FAH, CD59, YKT6, ALDH9A1, MOCS1, TUBA8, UBE2Z, PFN4, GEMIN4, SDC1, TAOK2, RRAS, GALNS, CHST7, AP1S1, MASP1, MVD, HLA-E, ACACB, POLR1A, THOP1, TAB1, ATP6V0A1, ITGA2B, PML, HSD17B2, CYC1, DNASE2, CSNK2A2, MAN1C1, ASAP3, AOX1, ECI1, SRC, STEAP3, GRIA1, LIMK2, PLPP2, CXCL1, UBE2J2, MAP3K12, LSS, SMAD3, P2RX4, PTGS1, CH25H, XPO5, LLGL1, SEMA6A, PIGT, TSC2, ERCC2, ITGA3, NR4A1, CCKAR, UBXN6, POMT1, MICB, HEXA, NEU1, NFATC4, DDOST, PLA2G5, GSTZ1, UBE2I, CCL27, GANAB, CKS1B, ALG1, CYBA, PPP2R5D, ALAS1, RAB3D, MBOAT7, TFRC, DCTN1, AKT1, EDNRB, GRAP2, UST, SMPD1, GALK1, RRBP1, GFUS, HBB, GRHPR, SDHC, B3GNT7, DOLK, FBL, TBXAS1, UCK1, RFC5, GALE, ASL, MPZL1, EGR1, PIN1, SERPINB6, FLAD1, DGAT1, RFC2, PTPRN, EI24, RASGRF1, PSMB10, JUNB, NR1H3, ALDH7A1, TCF7L1, CSF2RA, STAT5A, BNIP1, DHX58, HAGHL, ELOVL5, ABCA2, PTPRF, PSD, ALPL, POP7, MAVS, PPP2CB, RAB5C, THOC6, GRK1, RHOBTB2, NTNG1, OS9, PSME1, HLA-DPA1, STX5, RARB, AMPH, ADCY3, ALPG, ICAM2, CDC20, PTGES2, GMPPA, CYP11A1, POLG, AP2S1, LAMC3, UBE2M, GGT5, JAK3, ACVR1B, ATF6B, SMUG1, ST8SIA5, PRKAR2A, GRK2, SLC8A1, GTF2H4, HAP1, ST3GAL1, SLC27A5, ABLIM2, NUDT2, RAD51, EBP, RUNX1, DHFR, C1S, METTL2B, CRYAB, NPR2, GMPR, VPS37C, SORBS1, NDUFS7, PARD6G, CTSC, CDKN2A, MYL9, PYM1, DAPK2, ULBP1, NCKAP1L, VPS28, PHGDH, CKB, GAA, C2, CNTNAP1, TBL3, CUL7, TAP1, UBA7, BAD, FLOT1, PGS1, EPN1, FLOT2, ARPC4, NME3, CCL8, SLIT3, NT5C, RAC2, CPT1A, MBTPS1, NDUFA3, CPEB1, THOC3, CDH4, CDH15, SEMA4C, MAPKAPK3, EPHB3, SIRPA, EHD4

Column: pone.0206811.s005.xlsx-Plga-3D-DW-KEGG-Unnamed_5
Caption: Software 3.1 (Santa Clara) using the default settings. Raw data (S1, S2, S3 and **S4**)  Result analysis of all data.(XLSX)  Click here for additional data file
Genes (1020): PIGU, SHC3, AGPAT3, NFATC4, ATP6V0E2, ACSS1, GALNT6, AGPAT1, ACACB, SPTLC1, CAPN1, CD74, CCL13, KDELR3, ADSS1, DNAL4, GNAI2, ST3GAL1, MAPKAPK3, ARPC1B, TK2, PRCP, AANAT, CDK6, SAE1, TUBA8, GSTM2, POP7, PSEN1, DNAJB12, SEMA6A, AP2A2, FGFR1, STUB1, SDHC, ARSB, SPI1, ICAM2, RFC5, UCK2, UAP1L1, C3, ASS1, PFAS, UBE2L6, AXIN2, GEMIN4, GMDS, SIRPA, CLDN3, XPO5, IVD, XAB2, AP1S1, EIF2B3, CLDN11, GPAT2, PTGIR, KDELR1, FGFR2, ISYNA1, DHRS3, APH1A, PRPS1, CHST12, FGFR4, ACAP1, CTSK, TM7SF2, SDC3, CACNA1C, FOSL1, AK5, COL4A2, JUNB, ACTN4, UROS, CREBBP, AP3D1, STING1, CD59, EGR1, HKDC1, GMPR, TFRC, NME4, PARD6A, TXNRD2, PFKL, LEP, PIGQ, GAL3ST1, GOT1, HAP1, SORBS1, ENDOG, CTSC, ADSL, LHPP, GAB2, MICB, ATP2A3, SMAD6, LMNA, TAP1, CREB3L1, RFXANK, TNFSF13, LIPE, RGS3, ELAC2, RPP25, ME3, DHX58, POLD2, BLVRA, SHC1, LAMB2, SLC27A4, CYB5R1, ARRB1, SFRP2, B3GALT4, ARNT, IDH3G, GPAA1, PSAP, SCD5, NRXN2, FN1, UBE3B, DTYMK, SF3A2, HS6ST1, TPM2, PSMB6, PVR, RAC2, MAN2B1, PLCG1, CNTNAP1, NME1, CORO1A, PPP2R5D, PRB1, CTBP1, NOTCH1, ALPL, SLIT3, FLNA, STK11, SLC7A8, SUMF1, DHFR, DLL1, MGAT5B, MBOAT7, SOCS1, OS9, ADCY4, YWHAE, COL1A1, SEMA4F, PEX6, NADK, ST6GALNAC6, NCKAP1L, DLST, PDIA3, FADD, TNNC1, C1R, GEMIN8, CAMK2G, GALNT10, AKT2, IMP4, SLC25A6, CKMT2, FASN, ANAPC2, ATP4A, QARS1, PIK3CD, PYCARD, SOCS2, ITGB5, TCF7L1, SFN, QDPR, TGM2, ALG1, CD82, ECSIT, NDUFB7, FLAD1, ERBB2, IMPDH2, STAT2, IL11RA, EPHB3, TAB1, CCS, NECTIN2, DNM2, PIGV, P4HB, SHC2, MAP2K7, NDUFS7, BTD, ULBP1, MYL5, SGPL1, CPT1B, FLCN, APC2, CDH15, FOS, HPSE, ADORA2B, PEX26, SUCLG1, B3GNT7, NEIL2, EHD2, ECI1, B3GALT6, SMPD2, TNFRSF1B, SESN3, GYS1, FZR1, ACO2, GALK1, IDH2, KYAT1, TJP3, SART1, GSTM5, PIGG, ITPK1, VAMP1, CRAT, GOSR2, GANAB, GALNS, NUDT2, NAGK, PRMT5, POFUT1, MOCS1, UBE2D2, EPHB4, PTPN5, MPST, BAX, BAD, MAN2B2, ANPEP, LRP1, CYBA, EDEM2, LTBR, ZBTB17, PSMD13, HBB, PLOD3, NDUFA9, CFLAR, GLG1, CH25H, KEAP1, HLA-E, MCM5, THOC3, SIL1, CYP11A1, ST3GAL4, FZD8, UBE2C, RIPK3, COL6A1, NRF1, AMPH, UBA7, PAFAH1B3, STAT5B, LSM2, PPARG, MAPK13, MPI, EXOC3, GRK6, CTSD, NDUFV1, PGLS, AGT, VASP, SRM, CRH, COMT, PTPRF, UBE2L3, TK1, CYP19A1, CSK, POLR1A, GLYCTK, TLN2, NR1H3, RILP, CTSZ, NUP62, CYB5R3, PTGIS, CCL26, CALM3, UBA1, B3GAT3, EXT2, EPN1, FRAT2, MAP2K2, CD276, ALDH2, ARFGAP2, PEMT, PC, DOLPP1, PYM1, CKB, SHMT2, LGMN, PRKCSH, GRK2, RBKS, NDUFA3, HRAS, CD1D, CSNK1D, NT5C, CHMP6, FPGS, TNXB, TOMM40L, TOLLIP, RHOBTB2, CRYL1, SNCA, NADSYN1, IRAK1, BCL2L1, FBL, HGS, POLE4, ACSL5, GNB2, ARHGDIA, VAV2, HMGCL, CKS1B, MVK, RNF41, F2, GAA, FAH, RAC3, ACOT7, PGK1, ALAS1, LDLR, TRIM25, ICAM3, PTGDS, CTSA, POLR1H, SQSTM1, PECR, KCNE3, CPT2, GSTZ1, RASSF1, CUL7, ZYX, PLA2G15, CHI3L1, POLR2E, PIGO, POLR2I, CXCL16, MGAT1, CCKAR, AGAP2, GRAP2, TCOF1, TACC3, MAP2K5, BST1, SSH3, GRHPR, LCMT1, CCL11, AP1M1, APEX2, SESN2, PSMB8, EDNRB, CSNK2A2, PFN4, HSPB1, GEMIN7, PRPF19, SLC27A5, SERPINB6, ADCY6, IL17B, FLOT1, F11R, GH1, USE1, CXCL1, TKT, ADCY8, CYP21A2, PARD6G, DHODH, HAGHL, TUBB2B, PEX10, ADCY9, FBXO6, CYP27A1, SYMPK, PSEN2, ADA, IRAG1, NFASC, COL11A1, COASY, SMUG1, CTU2, PIGT, NEU1, HLA-DPA1, RANGAP1, PDXK, APOC3, PMM1, ENTPD3, GNPTG, ALG3, SGSH, LIG3, RRBP1, RNASEH2A, PDX1, HSD3B7, YKT6, NTHL1, CDC20, PSMF1, NPC1, AHCY, PPCDC, PPP2CB, MAPK8IP3, PRKACA, FPR1, GALNT9, ULK2, GGT5, ABCC3, CHST6, CHST14, DNAJC5, SEC61A1, PSMD4, UPF1, CBS, NME3, GNS, MTHFR, UBE3A, DLG4, NOL6, JAM3, SNRPA, CAD, PIN1, HEMK1, POLG, STAT1, ELK1, TREX1, ATP6V1B2, VPS37C, AMFR, RHOD, LMAN2, INPPL1, CD2, HSD17B2, SNU13, AP4M1, RPP25L, H6PD, F10, THTPA, ACTB, FUCA1, NKD2, HLA-B, ARFGAP1, IL6, ADCY7, ALDH6A1, STEAP3, DHRS4L2, GFUS, MBTPS1, PML, GALT, REXO1, ITPKB, CTSF, PLPP2, ITGA3, G6PD, GMPR2, PEX5, FOSL2, RFC2, LIMK2, COX6A2, ACTG2, INPP5B, NDUFB10, MOGS, ARHGEF2, STT3A, MASP1, NCSTN, PLAU, IMPA2, IL15RA, VPS4A, PARP3, RAB3D, HAGH, GDF5, PXMP4, SRC, CCL27, EPB41L1, GMPPB, CD44, DGAT1, GNG8, EBP, TECR, RRM2, HSPA1B, UCK1, EXOC4, PIAS4, NTN1, PREB, MAP3K6, TPM1, PPP1R14A, MYH13, FUCA2, ARAP2, PIM1, SLC1A5, PTGER3, GLB1, DNASE2, MLST8, MYLK, ARSG, DOLK, DDB2, PANK4, RALGDS, MAN1B1, COX5B, MGLL, HADH, GNG7, CCNB1, SORT1, ACADS, CDH4, DUSP4, LAMA1, PCK2, CREB3L4, MAPKAPK2, EHMT1, SEMA4C, RUFY1, UBE2J2, RPA1, BCAP31, PTGS1, RARB, U2AF2, WASF2, CHMP4B, HLA-F, IGF2R, NPLOC4, CEBPA, CLTCL1, CXCL12, PSMB9, MAVS, ATF6B, PPP2R1A, PF4, LAMP1, FES, BNIP1, STAT3, MCAT, EHMT2, EHD4, DNAJB2, CTNNBIP1, HSD17B1, ABCA2, ACOT2, HLA-C, DCTD, SEMA3F, ST3GAL2, ICAM1, PSME1, NUP85, ACP5, AOX1, RUVBL1, WNT5B, GLUL, ACTN1, BET1L, CD40, CDKN2A, BLVRB, GRK1, ITGA2B, PINK1, CLDN23, CRYAB, GGT7, ACOT8, ACOX3, MTHFD1L, HACD1, DCTN2, PPOX, RXRA, CPT1A, UBXN6, CD99, B4GALT1, NCOR2, PLOD1, PIK3R2, EXOC7, FZD2, ARHGEF4, MYH7B, LLGL1, B4GALT3, TLN1, PYGL, PFN1, HYI, PDE4A, HTRA2, TAOK2, LBP, RXRB, POMT1, CYC1, PTGER1, KCNK2, PLA2G5, ACP2, STX5, GGA2, DCXR, ST6GALNAC4, UBE2Z, FLT3LG, CSF2RA, NAT10, RAD51, NPR2, RASGRP2, AP2S1, PAOX, VCP, GM2A, METTL2B, LSM4, MAPK11, CTSH, SDC1, GSR, TBL3, PISD, GAD2, PPP5C, MPZL1, APRT, SV2A, GRIA1, EI24, SIRPG, UST, AGXT, ALDH4A1, GCNT3, TXNDC12, TPP1, SCARB1, TRAF2, NT5M, CALR, GTF2H4, MECR, MDH2, RAD23A, GALC, MMP14, ERCC2, RFNG, PSMD3, CLCNKB, ST3GAL3, PTDSS2, CDK4, GUSB, ERP29, CMBL, MYH14, PEX14, OGDH, FLNB, TOP3A, GALE, SMAD3, IGF1, COL18A1, PEX19, PLAT, MRC2, HLA-A, CHPF, PARVB, HSD17B10, PEX16, AGPAT2, GMPPA, VAMP5, NTNG1, AKT1, FADS2, DFFA, JAK3, HPD, CHP1, ATP6V0A1, BUD23, GPD1, UQCRC1, LPCAT3, DPM3, CTSB, ILK, NAGLU, RRAS, EMD, WEE1, TSC2, MYL9, MAPK8IP1, IQGAP3, TMLHE, LAMB3, B4GALT2, MAOB, PRKAR2A, DGAT2, EDA, RFT1, MAD1L1, ADCY3, HEXA, PSMB10, SEMA6D, PHGDH, GYPC, PF4V1, NCR3, GALNT2, MAPK12, LPCAT1, ST8SIA5, XYLT2, PRKAG1, RAB11FIP3, EARS2, RPS6KA2, LIPC, ACAA1, FLOT2, B4GAT1, MVD, ATP6V0E1, NRP1, GCAT, PRPH2, SOCS3, ITGA11, NTPCR, NUP153, ATP5F1D, RASGRF1, PARVA, POLR3C, MCM2, SMPD1, ITGA7, LDLRAP1, HLA-G, TRIP6, MAPK3, PQBP1, PRKCD, THBS1, SLC27A1, GNA11, KCNQ1, SST, SLC8A1, C2, UNG, MAP2K3, THOC6, HSPG2, ALDH7A1, RAB5C, THY1, NR4A1, BCAT2, ACVR1B, HLA-DMA, CHST3, ATP2A2, FCER2, PIP5K1A, MYH9, NDST1, CST3, POLL, MBOAT1, DDO, ARPC4, DDOST, NMNAT1, PLXNB1, CFL1, DUSP9, LRP5, BCR, MGAT4B, CYB5R2, PTPRN, PKM, IL4I1, GLI2, VEGFB, RPA2, TBXAS1, BIRC5, PGS1, CDC34, STAT5A, ABLIM2, BACE2, AVPR1A, PXMP2, GUK1, FHIT, FUT4, ARNT2, ALDH1B1, CDKN2C, CHST7, CCL8, PMVK, STX8, PTGES2, CSF2, IDUA, UBE2M, MAP3K12, UBE2H, TBXA2R, SARDH, GPX7, CD14, LSS, PGD, EPOR, PIGS, NAGA, POMGNT1, PHPT1, NAGS, HSD11B1, ELOVL5, WFS1, ASAP3, MAN1C1, PLXNA1, PYCR2, CCR1, DCTN1, CAMK2B, ENTPD6, SHISA5, CTTN, CDA, TAF4, HSPA1L, UBE2I, RRP7A, CDKN1C, DDB1, THOP1, FCSK, POLD1, NLRX1, EFNA4, DAAM2, COX7A2L, PSD, HMOX2, PCCB, CAMK2D, FOLR3, NNMT, EIF3F, COL6A2, DES, NDUFS8, IFITM1, GSTM4, MAP2K6, TKFC, PRPF6, GSTK1, UBE2QL1, GSTM1, PPP2R2C, IL10RB, EIF3G, ASL, PSAT1, TP53, LAMC3, SERPING1, APBB1, TNFRSF6B, ALDH9A1, XPNPEP2, MAPK14, HMBS, GAMT, ECH1, NAGPA, NDST2, ARSA, STAT6, RUNX1, POFUT2, DNAJB1, BCAR1, SEMA3B, GALM, TYMS, B4GALT7, HYAL2, GCDH, PLXNB2, SKP2, CANT1, TYMP, C1S, DBH, PRH2, DAPK2, TOP3B, P2RX4, SF3B3, MUTYH, VPS28, DECR2, CSF1, STIP1, ACSS3, CCR10, ALPG, ACP6
